Gene lists read by software from the paper's tables and supplementary files (Rummagene). Names were converted to human gene symbols, whatever the organism studied; row order is not kept.

Genes (19): C9 MIEN1 C3 C7 SUPT20H TBL1XR1 C2 CKLF POLR3G CD82 NUCLEOLIN C6 BBS9 POLR3H PLAC8 POLR3F C12orf57 C5 C4A
Column: jo3c00732_si_001.pdf-7-N10
Caption: jo3c00732_si_001.pdf

Genes (9): POLR3H C3 C4A C5 C2 TBL1XR1 C6 C7 NR4A1
Column: jo3c00732_si_001.pdf-11-C41
Caption: jo3c00732_si_001.pdf

Genes (12): POLR3E CD82 NUCLEOLIN CNOT11 CKLF NR4A1 MIEN1 POLR3G TBL1XR1 CDK5RAP1 CDK5RAP2 POLR3F
Column: jo3c00732_si_001.pdf-13-C18
Caption: jo3c00732_si_001.pdf

Genes (6): C2 C6 C5 C3 C4A C7
Column: jo3c00732_si_001.pdf-17-C1
Caption: jo3c00732_si_001.pdf

Paper: PMC10337031
